Source: Rummagene, which extracts columns of genes from supplementary tables. Genes are given as human symbols even where the study used another organism, and not in the table's order.

Genes (40): AHR SMPD3 HACL1 ACSL3 NSMAF FFAR2 DEGS1 FASN FFAR1 ACSL5 NR1H3 SGMS2 SGPL1 FADS2 CD36 SMPD1 SPHK2 SMPD4 SMPDL3A PEMT ASAH2 SMPD2 CEPT1 GPR42 FABP5 ACSL1 SPHK1 ACSL4 SAMD8 SCD FA2H FABP7 SMPDL3B UGCG ALDH3A2 GALC HSPA5 PHYH TLR2 FADS1
Column: biomedicines-11-01365.nxml--Official_Symbol
Caption: all of the selected genes associated with lipid metabolism were included in the array (**Table 2**)  Genes involved in lipid metabolism referred to hereinACER1ACER3ACSL1ACSL3ACSL4ACSL5AHRALDH3A2ASAH2CD36CEPT1CERS1DEGS1FA2HFABP5FABP7FADS1FADS2FASNFFAR1FFAR2FFAR3FFAR4GALCGPR42HACL1HSPA5LPAR1LPAR2LPAR3LPAR4LPAR5LPAR6NR1H3NSMAFPEMTPHYHPPARaPPARbPPARdPPARgS1P1S1P2S1P3S1P4S1P5SAMD8SCDSMS1SMS2SGPL1SMPD1SMPD2SMPD3SMPD4SMPDL3ASMPDL3BSPHK1SPHK2SPTLC3TLR2UGCG

Paper: PMC10216525
